Paper: PMC5671972
Source: Rummagene, which extracts columns of genes from supplementary tables. Genes are given as human symbols even where the study used another organism, and not in the table's order.

Column: fphar-08-00779.nxml--A_Gene_expression_hippocampus
Caption: Table **2A**  The effect of prenatal stress (PS) and antidepressant drugs treatment [tianeptine (Tia), venlafaxine (Ven), or fluoxetine (Flu)] on the mRNA expression of chemokine and chemokine receptors in the hippocampus (A) and frontal cortex (B) of adult ratsFactorCX3CL1CX3CR1CXCL12CXCR4CXCR7B (Gene expression frontal cortex)
Genes (5): ACKR3 CX3CL1 CX3CR1 CXCL12 CXCR4
